Source: Rummagene, which extracts columns of genes from supplementary tables. Genes are given as human symbols even where the study used another organism, and not in the table's order.

Genes (279): LAMTOR4, NNAT, CAMK2N1, COXFA4, MAZ, SERF2, MT1X, NUPR1, PAQR3, SNAPC5, TUBB6, ATP5MGL, MIER3, DYNLRB1, MAP4, SDHAF3, CTNNBIP1, NCBP2AS2, CMC4, POLR2J3, GNG7, CNTN1, PACRGL, TMSB4Y, RPS29, SRSF5, BBLN, BET1, SLC25A5, MZT1, CCL4, DEXI, SMIM13, PPP4R2, SMIM11, SMIM18, UQCC6, CCDC167, HEXB, S100A6, GTF2H5, MT1E, CSTB, TINF2, COX14, SMIM14, ZNF480, HOPX, NOP10, SNRPF, GNG13, SYCE3, CCL3L3, LTC4S, MRPS21, APLN, TMEM167A, AIF1L, LSM5, TRIM52, PDCD5, SNRPE, MRLN, HSBP1, RPL37A, PYY, SMIM30, S100A13, SH3BGRL3, MT1HL1, RBIS, PARM1, TRIAP1, SEC61G, PYURF, HMGN2, MON2, BLCAP, ANAPC13, DDIT3, LYRM2, TOMM5, IER3IP1, TMEM14A, MKKS, GNG12, BRD3OS, MT2A, C12orf75, RRM2B, ACBD7, SMIM20, LMTK2, CCL4L2, RPS27L, PYDC1, LSM2, TFF1, SERP1, SMIM10, MIDEAS, ABRACL, VAMP3, UQCRH, SPTSSA, CYSTM1, MT1M, UMAD1, ATOX1, CXCL12, SPTSSB, VAMP8, RNASEK, NDUFAF8, TMEM167B, MPHOSPH6, GNG2, CDC42SE1, DPM2, LASP1NB, MTLN, COA5, SVIP, TMSB4X, DPH3, SVBP, COMMD6, EIF4G2, MT1B, TMSB10, PET117, CAMK2N2, ETFRF1, HYPK, NDUFC2, LRRC3, TIMM8A, PTS, TIMM10, MT1F, COX6B2, PKIA, FXYD2, S100A1, SDHAF2, KIF3C, COX6C, GNAS, NDUFA3, NECAB1, ZNG1F, LAMTOR5, ENPP2, TMEM258, COPZ1, CCL3L1, BLOC1S1, LSM6, FKBP1C, CCL3, SCAF11, SMIM43, COX7A1, PCNP, SUMO2, MT1A, ATP5ME, GNG4, PSMA2, SCRG1, SRP9, SS18L2, UQCC3, C12orf76, IQGAP2, SF3B5, NRGN, SMIM12, NPY, S100P, ATXN7L3B, TMA7, NDUFC1, PET100, SMIM7, IFI27, PCP4, TIMM8B, SELENOK, SLC22A3, PRR13, MT4, CD3D, KIAA0040, COX17, GNG3, UQCC5, SNURF, YTHDF3, SERP2, NEDD8, KITLG, BANF1, CTXN2, MLLT11, NDUFA1, HMGN4, OST4, POLR2L, TOMM7, COX8A, FXYD1, DPY30, C19orf53, HSBP1L1, ACYP2, CATSPER2, COX6B1, TOMM6, FXYD7, PDXP, SMIM15, COX7C, CTXN1, UBL5, RPS28, C2orf92, CCL4L1, CKS2, S100A10, CENPW, COPS9, ADIRF, PPP1R15A, RIPPLY2, FAM220A, ATP5F1E, SNN, HMGN3, FAM13B, RPL37, RPL39, ARHGEF9, PLCXD2, UQCR11, UQCRQ, BMPR2, CEBPZOS, RPL38, CMC2, MMP24OS, CRIP1, SLC16A7, RPL41, GNG5B, TSTD1, ATP5MK, DYNLL2, ASNSD1, LTO1, SEC61B, STMP1, SNRPG, KRTAP3-1, COX19, TCEAL7, RORA, MRPL33, SLC6A8, NDUFB3, GNG5, S100B, FAM229B, NDUFA2, TAFA2, LGALS8, IDH3A, MICOS10, ENHO
Column: 13059_2015_742_MOESM21_ESM.ods-Table_S10_human_evidence_csv-gene

Paper: PMC4568590
